Paper: PMC9027513
Source: Rummagene, which extracts columns of genes from supplementary tables. Genes are given as human symbols even where the study used another organism, and not in the table's order.

Column: ijms-23-04255.nxml--Hereditary_Diseases
Caption: or Cx (murine) followed by a number that indicates their molecular mass (kilodalton, kDa) (**Table 1**)  The connexins in human and mice and related hereditary diseasesProtein NameCX43CX46CX37CX40-CX50CX59CX62CX32CX26CX31CX30.3CX31.1CX30CX25CX45CX47CX30.2/CX31.3CX36CX31.9CX40.1CX23
Genes (19): GJA1, GJA10, GJA3, GJA4, GJA5, GJA8, GJA9, GJB1, GJB2, GJB3, GJB4, GJB5, GJB6, GJB7, GJC1, GJD2, GJD3, GJD4, GJE1
